Source: Rummagene, which extracts columns of genes from supplementary tables. Genes are given as human symbols even where the study used another organism, and not in the table's order.

Genes (12): MAD2L1, CDC20, MIS18A, AURKB, CENPF, PLK1, ODF2, CENPE, TPX2, KNTC1, TRIP13, TTK
Column: main.nxml-Table_5-Ensembl_ID; main.nxml-Table_5-Gene_symbol

Genes (806): CXCL1, SLC10A3, MSH6, SMCO2, CRYBG2, CIRBP, C6orf136, SULT1E1, RAPGEFL1, ZNF274, ARHGEF15, TGFBR3L, CANX, PRKACA, PSAT1, CDC45, SEC23B, NDUFA1, NUP37, OGFRL1, INTS13, MGST3, DOCK4, NUP107, DIMT1, TBC1D10A, CRYBG1, RUMY4, TBL3, CENPI, KNL1, RNF20, EXD3, CCR2, MARVELD2, METTL21A, CEBPA, TCEAL5, OPRD1, VNN1, AQP9, LRRC75B, MFHAS1, NEDD1, SCIN, CFC1, WRN, ASPHD1, HAT1, FOCAD, STX6, PDIA5, DRAM1, BAHD1, MOB3B, DELE1, MYZAP, EXOSC10, MTRR, USP30, PDXP, ADSS2, MCFD2, ADAT3, EPN1, ZNF408, GREM2, TAF5, HSD17B2, RABL6, CLASRP, CAMKV, STK11, RPL10L, AMPD1, CABLES1, AAMP, CDC6, WARS1, CAVIN1, LRRC58, HBS1L, GATD3, LIX1, CXCL8, MPND, MTREX, CAMTA2, WIPF2, ATP6V1G1, ZNF707, ANAPC1, ARMCX6, HSPA4L, CD300E, RGMA, SH2B1, AUNIP, FUT8, PTGR1, PTK6, FAM171A1, SPRR1B, MANEA, VMA22, SGK2, SPIN4, GRAMD4, SRP72, CLN6, PLA2G5, FAM217A, LOC128966744, KLK7, GRHL1, DPEP3, NR2F6, WDR18, UTP23, ZNF554, KRT6A, COX5B, RB1, RASGEF1B, ATP2B1, NAIF1, TMEM82, SLC39A8, NPR1, RHBDD2, SELENOW, ERICH5, DSCC1, MRPS17, SETD1B, PXMP2, RGS9, EMSY, MCPH1, TDRD6, LAMTOR2, PPP1R13L, SPRED2, SPINT1, MAP2K2, COX8A, GPRC5D, TMEM86A, HMGCS2, MLH1, SLC27A6, ADPRHL1, SH3YL1, TFB1M, ZNF341, TFEC, TUBD1, INTS7, ZFHX2, PSMA3, SPRR3, TOMM7, IZUMO2, PABPN1, ALDH1A2, MAN1A2, MYH11, UGGT1, PRR15, PCDHGA10, SMYD2, DPF1, HNF4A, SUGP1, ATP11C, GAL3ST2, RAB22A, FN3K, KLF4, DPH5, SEC24D, FOXD2, JAK2, CSPG4, SUN1, MTHFD1L, TMEM164, IL17RE, NAA40, CDC14A, NFYA, HM13, RIOX2, NCAPD3, PCSK1N, VILL, NHERF4, RIMOC1, CDC23, GUCA2A, IARS1, POLA1, NMD3, IL36B, TK2, BEX4, VAPB, IQUB, OAZ1, SEMA4G, PARP8, COX15, LDHB, TMT1A, PRUNE2, POT1, MARK2, RPS15A, AQR, MGAT4B, FITM2, IMPDH1, ECE1, ZNF268, ZNF706, ANXA5, SAMD1, RAB17, LSM14B, SYT17, MAP2K6, HSPB6, DIAPH3, ZSWIM9, SEL1L3, ARPIN, MYOZ3, BRI3, CTBP1, CHCHD6, BUD13, MAP3K6, KLK6, PPP1R14C, SH3PXD2B, ASB6, PLPBP, SLC10A7, EEF1AKMT1, PTCHD4, DHX9, MARVELD3, NAXD, DGKA, CLEC5A, KRT16, TMEM219, CDK5RAP1, NCOA7, PIAS4, LGI3, VLDLR, PADI2, LOC122513141, LYSET, OR2T8, PHLDA1, DACT3, CALY, FRMD1, GALT, FAM151A, TXNDC17, TEX30, SRI, CMBL, SMDT1, CASP5, GPR37L1, MSX2, SASS6, ABCG2, ATP11A, TLDC2, NUDCD1, CDC27, CMC1, NFE2L3, DDX20, RNF5, PPDPF, STX2, RRAS, TTBK1, SEMA3B, MYL12A, GPN2, FOXRED2, TRAFD1, LDAF1, SORD, TRMT1L, DDAH2, FBXO6, DHRS11, AGK, XRCC5, EDF1, CKAP5, TMEM170B, SLC2A14, VSIG10, LTN1, NISCH, GCNT3, PSENEN, MAVS, C8orf82, TMEM248, VAMP2, RRAGC, HOOK2, SLC25A10, IFIH1, H2BC11, EPRS1, MAU2, SLC7A1, NSG2, ACAA1, TMEM35A, EAF2, FAAP24, S100A5, ENTPD8, HSPA13, ABCA13, OMA1, WDR35, FABP1, TSPAN7, RBM28, NRXN2, HPSE, CREM, AMMECR1, LEMD1, TMEM141, NMT2, KRTAP4-1, TTC22, PRPS1, TSR3, MMP10, KCNK10, MPST, GTF2B, RIOK3, DDIT3, TMTC2, GADD45A, ZNF837, CTTN, PYGO2, TMEM40, R3HDM1, EFHD1, FCGR3A, HSPE1, CASP3, SULT1A2, TOP2B, CIP2A, DEFB131B, DDIAS, TMEM130, MRPL42, IGF2BP2, SLC25A32, STING1, TMEM220, ZNF592, GRB2, IL7, LYPD6, TMEM39A, NR1H2, CCDC106, TSTD1, DBF4, NCAPG, TMUB2, ASCC3, SPG7, C2orf72, DOLPP1, PNPLA1, SV2A, RNF44, ATP6V1E2, RNPEP, PLEKHJ1, ZNF460, HIGD2A, POR, ZNF747, LRCH1, PHF14, ZFP90, SLC39A5, NBAS, ATAD2, RIPK2, CDKN2B, ZNF316, LRRC8E, MRPL19, NUDT16L1, PRRG2, ZRANB3, ZIC5, RNPEPL1, ZBTB3, OTUD6B, UFL1, EPAS1, MOCOS, CLEC4G, TRPV3, GNA11, RBKS, CEP57, NRDC, MRPS21, ATG4A, ATP8B4, NEDD8, ZNF544, ANKRD9, INAFM1, WDR75, CEP128, PARP9, KIF18A, ITPKA, PDIA6, USP1, COL13A1, PPP1R12C, TTC39B, ALAD, SCFD2, AGXT2, NHSL1, IPO9, EPHA7, NAV1, FEM1A, ERI1, NKX2-8, OPCML, GGA1, DDX6, KDELR3, LCN2, CA4, SAA2, SEMA6C, LBHD1, FLYWCH2, CALU, SND1, GOLT1B, CLDN23, NUCB2, PYCR1, H3C6, WDSUB1, KCNIP1, CFDP1, POU6F2, PANX2, MTFR1L, PHYH, METTL2B, CCDC6, CLDN15, ANLN, ADCY5, PLCD3, RREB1, MISP, RERGL, MLLT6, NIF3L1, MKRN1, LAMB3, TOLLIP, CNNM2, EEIG1, GABRG1, ARHGEF18, DUOXA1, ATF6, PHF19, RAD18, TBXT, KCTD20, OSBPL3, HGS, ZNF17, FADS2, CHM, TMEM120B, ERLEC1, BRD4, ERGIC2, WBP11, SLAMF7, CTDSP1, NGEF, BLVRA, TGM4, SIRT6, ATG4B, SPCS3, ATP10D, CDC42EP5, FCN3, SUGCT, IGSF9, ZNF639, MBOAT7, SLC16A9, TMEM125, KLHL20, ANO5, UQCRQ, SLC25A42, PGCKA1, NAV2, SLC39A4, STAT1, SMC2, PGM5, CHI3L1, TIGD3, C1orf210, MOGAT3, KDF1, ENC1, HNRNPAB, EIF4E3, EHF, ZFP57, CXCL3, TPM2, DHX36, RAB8A, ABCB1, TMEM64, LMAN1, CYP39A1, MCM6, BRCA1, KRT10, CISD2, IL6R, PAX8, SPATA22, M1AP, MARCKS, UBE4B, NDUFB3, EIF1, CNN1, FAM234A, RILP, SLC66A2, WBP2, RPS29, CBLC, GABARAP, ZBTB7C, DNAJC5, STK3, HASPIN, PARVA, USP28, RPH3AL, GABRP, FAM110D, ZNF444, OXLD1, DCK, VPS4A, NHSL3, OSTC, KBTBD11, OAF, INTS2, ZNF575, EI24, OR2C1, CXCL2, UBASH3B, AP4S1, BSCL2, F11R, CLEC18B, GALK2, TM4SF18, LAMTOR5, ITGA1, BAP1, TCN1, SDCBP2, GABPA, ZNF322, NCK2, CCDC142, LRRC56, UGDH, CRCP, COX14, ENTPD1, TASL, CXCL6, NTPCR, SSNA1, TRIM10, G2E3, BRCA2, CEP55, SLCO1B3, XPO1, PLPP1, LIMS1, HNRNPUL2, SIGIRR, GRTP1, CSNK1D, DIS3L, ATP1B1, TNPO1, GPR150, RGS11, CDK20, RELL1, LEMD2, LTBR, RHOC, TUT1, TRAP1, CCDC169, SETD7, CRB3, ATP5F1E, ZBTB7B, ANKRD36B, ANP32E, BICRA, TBXAS1, GBP4, SCARF1, ALMS1, LZIC, FAM3A, GGT7, CC2D1A, PLN, MMADHC, NAPRT, ANAPC5, MAPRE3, ARMC1, RHOF, TLE3, FRMD8, IL36RN, XPOT, CD274, LRRC25, KRT12, ABCA2, RNF185, GATB, BID, SIDT2, KCNK5, SLC9A1, WSCD1, HSBP1L1, SPAG16, MMP12, CCDC102B, HSD17B11, UBR3, ECT2, PNPLA2, IPO5, RCE1, RFX7, GFER, PRKDC, FBXO36, PLXNA2, BAG1, SACK1A, RTP4, AGPS, PPP2R2A, TNNI3, PPARD, DES, TMED4, HPGDS, MED29, BAD, ATP13A5, MTBP, ERVMER34-1, SOX1, ALG8, CNPPD1, CPM, HPF1, ACMSD, NUP205, RNF220, LETM1, TAF11, RORB, SYT10, CIB1, POLR3A, CNTF, FGFBP3, MTMR3, CTSD, ACVR1, FZD5, ABHD10, ARPC1A, SUZ12, ZBTB41, NOS2, DIPK2A, TMC4, DEDD, PLK4, CSE1L, NDUFS6, HAND2, C19orf25, ARF6, CDC40, MYL9, UGGT2, CEP78, B9D1, MYL6, CHD4, ASPG, MAP3K11, TIGD2, TMEM237, SERPINA1, CADPS, ID1, RBBP7, TREM1, STEAP2, CYP2B6, ARHGAP27, ZNF358, DLX6, DDX46, MOB2, ZC3H13, CRABP1, MTHFD2, BBLN, BABAM1, DNAJC10, TTF2, TAGLN, GATD1, DGKD, SNX10, ATG4D, LAMTOR4, CACFD1, CLASP2, VASP, BDNF, EIF2A, SDAD1, PBRM1, TSFM, ZNF219, EDC3, PBXIP1, CLDN1, KLK8, ATP1B2
Column: mmc1.xlsx-Supplementary_table_5-Supplementary_table_5_The_1000_most_strongly_up-_and_downregulated_genes_between_sample_groups

Genes (806): MTHFD2, HNF4A, CREM, HAND2, FAM234A, DSCC1, SLC2A14, RPL10L, PSMA3, TMEM237, AQP9, RAPGEFL1, WDR35, AGPS, DHRS11, SH2B1, ZRANB3, TMEM40, ITGA1, BLVRA, TOLLIP, ATG4A, DNAJC10, TBXT, STAT1, GPR150, ZNF322, SACK1A, FLYWCH2, MRPS21, CRCP, MPST, RUMY4, ATP5F1E, ALDH1A2, CYP39A1, TTF2, MCPH1, IL36B, MAP3K11, GATB, BRCA1, MGAT4B, NBAS, DDX46, MCM6, KCNIP1, HSPB6, OGFRL1, DDX6, CPM, DDIT3, GABRP, ZBTB3, LAMTOR5, MED29, GREM2, CNNM2, NUP37, JAK2, HAT1, OPRD1, UGGT2, CBLC, DRAM1, FZD5, MT-ND3, GUCA2A, SPRR3, CIB1, EHF, STX2, LETM1, C1orf210, RELL1, USP30, UGGT1, TMEM82, SRP72, INTS13, EPN1, CCDC6, POT1, GRHL1, TOP2B, FCGR3A, DUOXA1, RGS11, TMEM141, RIOX2, RTP4, MPND, NAIF1, PSENEN, ZNF706, ZNF639, ATG4B, EXOSC10, KNL1, F11R, RNF20, FITM2, PYCR1, IFIH1, R3HDM1, DEDD, WBP2, TNNI3, GADD45A, PNPLA2, OR2T8, LAMTOR4, CKAP5, CHCHD6, EAF2, MTMR3, ZFP57, IARS1, ADCY5, COX8A, ZNF268, HSD17B11, HSD17B2, TEX30, MAVS, CMBL, CAMTA2, SYT10, ZSWIM9, SIRT6, BRCA2, ARHGEF15, PRPS1, H2BC11, RBKS, SDAD1, TGM4, SUGCT, DPF1, MAU2, TSFM, SLC39A8, LTN1, PSAT1, DDIAS, NFYA, GABPA, ATP11A, DHX9, TMEM39A, PDIA5, IPO5, HSBP1L1, BAG1, VASP, RCE1, STEAP2, CRYBG2, GABARAP, ANP32E, TSTD1, OXLD1, CLASRP, TLE3, NUCB2, ZBTB7B, SV2A, ASCC3, HNRNPAB, EI24, WSCD1, TRMT1L, TBL3, DLX6, EPHA7, BUD13, GCNT3, SPRR1B, NRXN2, IL36RN, ANAPC5, HPGDS, TMEM219, EEF1AKMT1, STING1, C2orf72, TUBD1, SDCBP2, ATG4D, STX6, KIF18A, RNPEP, SLC10A7, ARF6, CDC27, MYZAP, C6orf136, ATP2B1, GNA11, ATP8B4, FRMD8, HOOK2, ARMCX6, PRKACA, SLC7A1, TLDC2, NRDC, CNPPD1, TTC39B, EDF1, CNN1, NUP205, PLN, NSG2, ABHD10, PDIA6, GRB2, SNX10, CCDC142, PYGO2, ZIC5, KLK6, ATF6, RRAGC, CXCL8, LEMD1, NUP107, BBLN, DIMT1, AUNIP, FBXO36, CD274, DCK, SLC16A9, TAF11, CHI3L1, ANO5, CAVIN1, ZNF837, ZNF592, POLA1, PLPBP, GGT7, ATAD2, MMADHC, POLR3A, ANKRD36B, SPINT1, SCIN, BRD4, ACAA1, PNPLA1, SND1, ARPC1A, FABP1, HFE, PRUNE2, MANEA, MLLT6, ALMS1, SEC23B, VLDLR, TSR3, ZNF316, NDUFB3, HPSE, MAP2K2, SEMA6C, BAD, SEL1L3, ITPKA, FCN3, ANLN, SMC2, CNTF, FGFBP3, RNF220, LMAN1, CDC40, AP4S1, NPR1, RORB, CDK5RAP1, SETD1B, PLEKHJ1, DNAJC5, CCDC106, PHF14, PRR15, ZNF747, PHF19, NHSL3, IMPDH1, FAM217A, SETD7, MOCOS, EFHD1, IL6R, MAP3K6, TBXAS1, ARMC1, BID, CLDN15, RIPK2, NEDD8, TIGD2, PLCD3, ABCB1, ASPG, TRAP1, PARP8, SH3PXD2B, PBXIP1, MBOAT7, WRN, CIP2A, HPF1, SLC25A10, ATP6V1E2, WDR18, FRMD1, KCNK10, HBS1L, IGSF9, CLASP2, GTF2B, VMA22, ZNF460, RGS9, TMUB2, CXCL1, GRTP1, SMDT1, ADPRHL1, VAPB, ZBTB7C, TMEM130, MT-CO3, DPH5, ATP1B1, SMYD2, ZNF707, BEX4, SLC10A3, NCAPG, CSNK1D, CCDC102B, RRAS, FAM171A1, AMPD1, SULT1A2, TMEM125, DDAH2, EDC3, DIAPH3, TRIM10, TMEM64, SCFD2, NGEF, ATP11C, OSBPL3, ABCA2, RIOK3, DBF4, TRPV3, DIS3L, SEMA3B, HASPIN, OPCML, PAX8, TMEM120B, GJC1, OAZ1, CTDSP1, PRKDC, SULT1E1, MISP, HMGCS2, NFE2L3, LRRC56, RAB17, MARK2, ADSS2, XRCC5, CEP128, DOLPP1, SUN1, SOX1, RILP, WDSUB1, RIMOC1, ARHGEF18, KRT10, FAM151A, CFDP1, RNF44, LRRC58, LDAF1, TGFBR3L, ARPIN, ACVR1, GAL3ST2, SSNA1, OTUD6B, ERVMER34-1, ZNF408, FAM110D, RFX7, FADS2, ERLEC1, TASL, TM4SF18, FOXD2, COX5B, LTBR, MOB3B, OMA1, IGF2BP2, VILL, RPH3AL, MKRN1, CCR2, RAD18, GALK2, CACFD1, PLK4, INTS7, NDUFS6, SEC24D, CD300E, MRPL19, SELENOW, PCSK1N, NAV2, KRT6A, AQR, PDXP, SRI, COL13A1, TXNDC17, ABCA13, MTBP, PBRM1, TMEM35A, TREM1, GOLT1B, EIF2A, PGM5, RNPEPL1, NISCH, ERICH5, EIF1, ERI1, KCNK5, NHSL1, METTL2B, SLC66A2, CDKN2B, NMD3, ENC1, UGDH, CDC23, CSPG4, RPS29, DIPK2A, MOB2, ATP6V1G1, FBXO6, PTK6, MMP10, GPN2, ASB6, RB1, HIGD2A, H3C6, UTP23, LGI3, EPRS1, MRPL42, CISD2, ZNF274, FUT8, MTFR1L, SLC9A1, HGS, FOXRED2, NAV1, CXCL3, GPRC5D, IL17RE, DPEP3, RGMA, TAGLN, DACT3, FN3K, CAMKV, PRRG2, CDK20, ERGIC2, S100A5, ANKRD9, SLC27A6, TMEM220, ZNF554, CASP5, CRB3, TBC1D10A, HNRNPUL2, LRCH1, SASS6, AGXT2, WDR75, BABAM1, CXCL6, TMEM170B, CFC1, PLXNA2, EMSY, MTRR, UBE4B, NR2F6, MSX2, PARP9, MYL9, LYPD6, HSPA13, FEM1A, MAP2K6, MRPS17, RNF5, WARS1, TCN1, CASP3, KLK7, LSM14B, CHD4, VNN1, HM13, ZNF219, GRAMD4, GABRG1, MYL6, PANX2, NDUFA1, ECE1, TTBK1, SYT17, ZFP90, CDC14A, ECT2, LRRC8E, IZUMO2, MARVELD3, CEP57, RAB8A, CLDN1, ZNF17, FAM3A, RBBP7, DOCK4, CLDN23, LYSET, SGK2, TMEM248, ZNF358, TMTC2, B9D1, LCN2, M1AP, PHYH, MARCKS, CALY, HSPE1, IQUB, PPARD, LZIC, PPP1R14C, SPRED2, PPDPF, AMMECR1, NIF3L1, EPAS1, MMP12, RERGL, PHLDA1, SPCS3, TNPO1, ENTPD8, PLA2G5, KCTD20, NUDCD1, SPG7, MYL12A, RREB1, PTGR1, ABCG2, CIRBP, FOCAD, UFL1, LAMTOR2, DGKD, PTCHD4, XPO1, TIGD3, TTC22, TRAFD1, BRI3, OAF, CDC42EP5, KRT16, KLK8, ZNF575, CHM, ZNF444, SORD, KDF1, ACMSD, SLC25A32, RHOC, POR, SIDT2, STK11, VPS4A, NTPCR, CTBP1, ATP1B2, CYP2B6, C8orf82, NMT2, NEDD1, DHX36, AGK, TMEM164, UBASH3B, SPIN4, MCFD2, G2E3, GPR37L1, GATD3, LAMB3, NCOA7, SLC39A4, SMCO2, TMEM86A, SAA2, XPOT, KRTAP4-1, ENTPD1, CSE1L, TMT1A, CLN6, PABPN1, SUGP1, BAHD1, MYOZ3, CXCL2, SH3YL1, STK3, MOGAT3, NAPRT, PGCKA1, DDX20, MYH11, TUT1, WBP11, SPAG16, DES, MFHAS1, GGA1, CA4, TMED4, NOS2, NKX2-8, ZFHX2, NAA40, ZNF341, KDELR3, RASGEF1B, OR2C1, USP28, CTTN, CANX, KLF4, SPATA22, CLEC5A, CCDC169, CTSD, ALG8, RHOF, PADI2, OSTC, COX14, CEP78, DELE1, LDHB, ADAT3, TDRD6, CC2D1A, CLEC4G, INAFM1, NCK2, LIMS1, GFER, MARVELD2, LIX1, BSCL2, CADPS, METTL21A, SUZ12, EEIG1, KBTBD11, IPO9, RABL6, CENPI, TFEC, COX15, LRRC25, CABLES1, CMC1, NCAPD3, SLC39A5, DGKA, MSH6, LEMD2, GALT, NHERF4, USP1, ATP10D, ZNF544, TK2, MTREX, MLH1, PIAS4, POU6F2, PXMP2, TCEAL5, NAXD, CALU, EXD3, ZC3H13, SEMA4G, MGST3, FAAP24, SLCO1B3, LBHD1, CLEC18B, ARHGAP27, UBR3, BICRA, SIGIRR, BDNF, RNF185, TMC4, VAMP2, EIF4E3, TOMM7, NUDT16L1, ATP13A5, GATD1, ASPHD1, BAP1, TFB1M, PPP1R13L, HSPA4L, PCDHGA10, KRT12, CDC45, IL7, ANAPC1, WIPF2, CDC6, CEBPA, C19orf25, MTHFD1L, VSIG10, ZBTB41, SERPINA1, NR1H2, INTS2, SLC25A42, RPS15A, MAN1A2, RBM28, TPM2, LRRC75B, PLPP1, SCARF1, ANXA5, SLAMF7, ALAD, SAMD1, GBP4, TSPAN7, TAF5, KLHL20, RHBDD2, CRABP1, RAB22A, PPP2R2A, PPP1R12C, SEC22B, MAPRE3, CEP55, AAMP, PARVA, UQCRQ
Column: mmc1.xlsx-Supplementary_table_5-Unnamed_1

Genes (765): GBA3, NBAS, HEBP1, TMC4, ZSCAN12, SPR, ABT1, KDM4C, TMEM116, GC, SRD5A1, DHRS7, APP, HLA-F, MRGPRE, VPS25, ARMC1, ATP6AP1, AQP6, TTC34, GPR15LG, NBPF15, ZNF263, TFF3, ZNF165, C6orf141, TCERG1, SLC9A5, NAGK, USHBP1, LDB3, ASL, NBPF12, UPF2, SCAI, INTS4, SMIM17, ZNF202, PRDX2, ADAM29, PRKN, PTBP2, GOLM1, EXTL2, SLC1A5, UGT2B7, ALDH9A1, PLEKHA3, RAB22A, TSPAN6, ARL17A, ATP5MC3, ATL1, LRRC73, ATXN7L3B, EI24, N4BP3, ID1, TRAF4, PEX16, ZNF570, NAXE, GPATCH3, NAA16, MEA1, EDRF1, ZNF316, PCM1, CYP2A6, ARHGEF4, DFFA, PCDHA4, SRRM1, PSMC3, ADAM11, TAF1D, PPA1, GALM, CD151, CPE, CASP8AP2, ASS1, TSPAN1, CCDC142, ASCC1, POLR2D, TADA2A, SLC5A1, OSTC, HAX1, SF3B1, GUK1, MVP, AHCTF1, PIGT, PRSS8, RPL7L1, TMBIM6, BAZ1B, TMEM38B, LAPTM4A, PIGB, ITM2C, DCTN3, LAMP2, ZNF544, PGAM1, CAMTA1, L2HGDH, DNAH10, ZNF334, QARS1, VWA5A, LYN, MTX3, BRICD5, B2M, ZNF343, DGAT1, UBFD1, TST, OR8D1, GSE1, HUS1B, YTHDC1, THOC2, NSD2, MALSU1, KRTAP5-1, ACKR4, CENPE, TMEM258, VPS28, RPL30, PPP1R36, UROD, HTR2B, DNPEP, BBLN, SDCBP, ITM2B, USP45, UBE2G2, CASP4, METTL2B, COQ5, BRD2, WNT10B, XRCC5, NBPF3, CLDN19, CD63, ACOT1, RAB25, ZNF75D, IFIH1, CASP2, ZNF70, ERGIC3, SDF2, SLC35B1, C19orf84, MRPL28, SPATA31G1, CCNY, TNRC6A, EMC7, COX7C, ANKRD11, SDSL, XRCC3, DDOST, PSMB4, OS9, HINT1, ESPNL, CHMP3, ISOC1, WDR45, PPIC, RPL31, ZNF7, PCTP, TMEM134, MAP2K5, DHX34, DNAJC1, XCL2, MYBPC3, RAD52, ZNF417, NAGLU, MYH10, IFIT1, FUNDC2, CLTB, NOTCH2NLC, CYP4F2, RHOB, BCAR3, SLC26A4, JUNB, NDUFB7, POLR1H, CPD, TRIM7, APEH, LHPP, DNLZ, HPS6, PLOD3, PGM1, CNTRL, FGGY, CAT, TMEM82, FOS, SUSD2, TSPAN31, HCN2, TMEM59, ZNF785, PILRB, SMARCD2, P4HB, RAB27A, FBP2, TGM4, ADORA2B, UBXN6, CLDN7, RASGEF1A, MYO5C, PSAP, ATRAID, GTF3C6, RPS5, ERP29, BRF1, ZNF605, SLC39A5, PLEKHF2, PSMD7, IFI35, SLC39A11, METTL3, RSKR, BST1, NMNAT1, ECI2, FUCA2, CIMIP2A, CARHSP1, RPL27, SDAD1, SHISA5, HIGD2A, ABHD14B, POLR2J3, LETM2, NDUFS4, ZNF101, DERL1, PRPF38B, TUG1, LAMTOR1, METTL9, ACVR1, KCNQ4, CLBA1, GALNT10, NPC2, TSPAN17, OTUD3, HLA-B, MAN2B1, IL7, PPP1CA, AGO4, MTFR1, DERL2, C4orf33, FEM1A, SERPINA1, PHF20L1, ZNF793, MAN1B1, ARHGEF7, TMED3, TUB, SLC35E2B, LUC7L3, SLC6A18, EIF2AK2, LRP10, LGALS4, COPE, COX4I1, DPYD, XPO7, SCAMP3, RESF1, ZNF397, LRIG2, GPR157, NDFIP1, ROCK2, SLC67A1, TMEM230, PPFIA2, UQCRC1, USP36, ZNF841, HACL2, LMAN2, CTSS, KDM2A, SCCPDH, TPI1, TIPE1, TMEM39B, GABRG1, TJP2, R3HCC1L, SLC10A7, ODF2L, THOC5, POLE4, STARD9, NDUFB2, LDHAL6B, GPA33, ZNF121, PARVA, TMEM208, QSOX2, ZNF611, CIB2, CACFD1, MAF1, TEX264, HLA-A, SLC51B, RER1, AKR7A2, PSMB1, HLA-E, EXOSC1, ZNF629, SMG5, RALY, MYO9B, UBALD2, PRPF39, TPSG1, NR2C1, MYPN, FAABTP, HHAT, AKR1A1, PIF1, CYB561A3, EPHX3, GRN, VSIG10L, NCBP2, BTNL9, SETD2, CLASRP, GBA1, SURF4, RAD17, BCL2L2, RCOR2, PRSS3, GJB4, STYXL1, DDB1, HDDC3, COX7B, FHDC1, VPS51, PPP1R37, HNRNPDL, IAH1, PROCA1, SHROOM2, SYS1, ZNF212, TMEM254, GDPD2, RBM5, FBXO7, CEP104, MPG, SETD1B, ANKRD12, SLC25A6, CUEDC2, RPL41, SPCS2, ARF3, FNBP4, SSR4, CTSO, NEMF, FLNC, RPS11, GOLGA6L9, UBL5, ALG8, VSIG2, PMS2, EIF3K, NOL8, AVEN, THEM4, CALM2, CHD7, GLOD4, FAU, SMIM19, PTPRN2, NOL9, PSKH1, ZNF426, DNAJC16, DNMT3A, UBL7, QPCTL, TMEM219, TMBIM4, TMEM106C, AKR1C3, VOPP1, HP1BP3, SLX4, AGAP9, KDELR1, PSMB8, GPN1, SPATA46, RPL32, PLEKHH2, ZNF37A, BCAP31, PRP4K, HSBP1L1, CCDC150, AP4S1, SIN3B, KRT7, BDP1, GZMH, TRAFD1, TMED6, PSMB10, SETD5, METTL13, ARID4B, PKDREJ, MB, NBDY, SLC44A4, DRAM2, ATP5MJ, ZC3H7A, ARL1, RUFY2, DHRSX, NUTM2G, TMBIM1, SIRT2, CELF1, CDS2, PGAP4, SEC13, SAMM50, PFDN5, CCNI, ANXA4, RPSA, U2SURP, KLK1, ZNF750, B9D2, PPP2R1A, RNF181, SERTAD1, RPLP0, CEP290, SARAF, TMED9, DYNLRB1, ATOH1, KMT5A, RHBDD2, PLGRKT, NRL, HOXA3, GSTM1, DNM1, ANAPC5, MAP2K6, VPS26B, RNF227, DDX17, POLI, IRAK2, MTRFR, EXOC3L4, PGAP3, RDH13, SPRYD3, EIF3F, TXN2, SMG1, LGALS3BP, PKM, ATP5F1A, PIGR, CHTF18, MDH1, CHPF, CTSB, CLPTM1L, MANBAL, TTLL2, RPL37A, SULT1A1, RPN1, HSD11B2, PWWP3A, FITM2, PATJ, DNAL4, ADGRL1, FBXO17, ESCO1, MRAP2, ZKSCAN7, UPF3B, MFSD1, NKTR, RASSF1, TTC38, LLGL1, AGRN, EMC10, GAPVD1, CCDC169, TRAPPC2, KMT2E, COL27A1, UQCRH, FDX1, VHL, C18orf21, NMU, SNAPC4, ATP6V0D1, C6orf120, CEP78, IFI27L2, MPDU1, PPP1R12B, NANS, TSPOAP1, STOML1, SSR2, MYSM1, GPATCH1, STT3B, FAM174B, CHD2, KCNE2, SUPT20H, CLEC18B, PLLP, LYPLA2, TTC13, PRPF18, ADGRG7, PPIG, KIF3A, REV3L, TMEM176B, TM9SF4, CENPF, SESTD1, MLH3, SDF4, TNFSF13, MDM4, SPEG, PTCRA, UTS2, GATD1, ZNF277, AMPH, ASPG, TRMT10B, ZBTB8A, NACA2, DUSP1, TMED10, GJB5, PLSCR1, LARP4B, PTPA, TM9SF2, EXOSC6, MERTK, ZFC3H1, ZNF780B, CFL1, DERA, PTRHD1, CFAP69, MPZL1, RASGEF1B, SAYSD1, ADCY3, LYRM2, GMPPA, PEX2, ALDH1A2, GNS, CTNNBL1, SIL1, STOX2, SLPI, HDDC2, AP2M1, CCDC88A, MAP4K2, ALKBH7, TIGD7, RPS9, CCDC125, ASIC1, SCAMP2, CERS1, GCNA, FRMD1, AKAP8, CCDC66, CECR2, IL17RC, CKAP2L, HPCAL1, ANO10, MPHOSPH10, ATP6AP2, ADAMTS6, PI4K2A, UAP1L1, ARHGAP33, ACP2, ADM, ALG1, GSS, GIPR, ZDHHC12, KANSL1, RNF19B, NBPF26, WDR88, CYBRD1, GGA1, LOC441239, BRK1, LCN10, REXO1, TECR, RAB4B, DNAJC2, ZNF141, ZNF432, HMGA2, PCDHB14, NAAA, MAP4K5, ATP6V1B2, LHFPL5, PSIP1, FAAH2, IGF2BP2, ZSCAN22, CABP4, FBP1, CTAGE15, CDH26, AK2, ALG5, KIF14, ZNF672, PKD1, CTDSP1, IFT172, PIGU, SACK1A, SUMF1, TROAP, EEF1A1, MTG2, CTSD, AKR1C2, AGAP5, SLC17A9, GPT, C14orf93, CAPNS1, CES3, FIBP, STK16, LIMD1, MPV17L2, LGALS9, GBP2, MAPK3, ZG16, EGR1, UFC1, SPOP, APH1A, RPS21, NUDT7, LRRC61, RBM41, G6PC3, GPAA1, FOXN4, POFUT1, TOPBP1, CDH17, CST3, HJURP, PDZK1IP1, VPS11, ZNF587B, MSRA, ZNHIT1, RPS14, ERLIN1, SUN1, SEC61A1, DR1, OTUB1, TMEM178A, LDHA, SH3YL1, LY6H, SNX3, TASOR2, DCAF11, RHOF, DNAJC28, ZNF875, PIGG, ANXA11, PGK1, KPNA6, CRYBB3, LNPK
Column: mmc1.xlsx-Supplementary_table_5-Unnamed_9

Genes (764): ZNF141, CLPTM1L, HOXA3, FIBP, AKR1C3, ZSCAN22, TSPAN17, RPL27, CEP104, USP45, FNBP4, CST3, LYN, TRAFD1, GPATCH1, SLC39A11, GAPVD1, TMEM208, MLH3, GLOD4, RALY, CDH26, ADCY3, SLC35B1, SAYSD1, MYPN, AHCTF1, ALDH1A2, DNMT3A, ITM2B, TRAF4, TTLL2, MERTK, PCDHA4, HIGD2A, SCAMP2, TPSG1, USP36, TPI1, ASIC1, TROAP, AGRN, SACK1A, SMARCD2, NBPF26, EIF2AK2, CLASRP, RPL31, TTC34, TMEM106C, MAP4K5, CYBRD1, GSTM1, MTRFR, PPP1R12B, RPSA, TAF1D, MTG2, SIN3B, CERS1, COX7B, SCAMP3, OS9, SHROOM2, METTL2B, DUSP1, TNFSF13, GDPD2, ATP5F1A, IAH1, TSPAN6, VPS26B, ZNF397, DCTN3, MYH10, METTL9, RAB25, GGA1, GPA33, SDCBP, PATJ, HSD11B2, FBP2, ARHGAP33, ZNF7, ITM2C, TMEM219, DDB1, PPIC, TIPE1, R3HCC1L, GPR15LG, P4HB, PIGU, PIGG, PIF1, PGM1, RPS11, FAU, SLC35E2B, VPS11, CEP290, RAD52, PLOD3, ZNF875, IL17RC, SMIM19, GSS, MALSU1, UROD, SNX3, KRT7, MANBAL, STT3B, ANAPC5, NPC2, CCNI, SMG1, POLR2D, KRTAP5-1, PPIG, SEC61A1, NBPF12, LAMTOR1, CENPF, BTNL9, ZNF816-ZNF321P, CDH17, TASOR2, AKR7A2, ARHGEF4, GTF3C6, PHF20L1, GC, ANKRD12, GUK1, GPAA1, KDM2A, GOLM1, RPS21, QSOX2, MEA1, LDHA, HLA-F, HNRNPDL, METTL3, ZNHIT1, DERL1, ALG5, NAGK, CYP4F2, EXOC3L4, MYO5C, PLEKHH2, UBALD2, CEP78, B9D2, SARAF, REV3L, PSMB4, CKAP2L, RDH13, CLTB, BRF1, WNT10B, OSTC, CECR2, ERLIN1, L2HGDH, DNM1, KDM4C, MAN1B1, SIRT2, PTCRA, SERPINA1, PIGT, ZNF75D, DR1, LGALS3BP, POLR1H, NDUFB2, TST, RPL41, ATOH1, ADGRG7, PPP1CA, LHFPL5, TIGD7, NOL8, TMEM39B, ISOC1, HP1BP3, CNTRL, BBLN, ALG8, CLDN7, SDF2, PLEKHF2, SSR4, SMG5, NBAS, APP, SF3B1, SLC44A4, CHPF, MSRA, LCN10, MPDU1, NMU, THOC5, RAB22A, SDAD1, MAP4K2, SETD1B, ARHGEF7, STARD9, UQCRC1, PARVA, TM9SF4, EMC7, ATP6AP2, ALKBH7, SLC17A9, ROCK2, AVEN, PRPF38B, PTPA, RER1, BCL2L2, EGR1, TMBIM4, TNRC6A, TMEM82, FHDC1, ASPG, ERP29, PGAP4, OTUD3, TMEM59, DPYD, RHOB, NKTR, CTAGE15, HUS1B, SLC6A18, PRSS3, DRAM2, CDS2, FEM1A, SSR2, EXOSC1, ACOT1, TRAPPC2, MVP, TMBIM6, UBXN6, GCNA, ZNF672, SLC26A4, SPEG, PPP1R37, CASP2, TJP2, FGGY, DHRSX, CARHSP1, EIF3K, CHD2, ATRAID, NACA2, ZNF417, ATP5MJ, PRPF39, CCDC169, ADM, LAPTM4A, TTC13, RHOF, ARMC1, SH3YL1, CCDC88A, TMED10, RPN1, RAB27A, UGT2B7, LRRC61, CIB2, GALM, ASS1, ACP2, ZFC3H1, FAAH2, DNAJC2, ATXN7L3B, ZSCAN12, SUSD2, LRRC73, DNAJC1, C6orf141, XPO7, GATD1, ZNF316, G6PC3, C18orf21, NSD2, TXN2, CYB561A3, SETD5, IFI27L2, CES3, PILRB, BRD2, PTBP2, TRIM7, EI24, KLK1, SERTAD1, ODF2L, GJB5, POLI, GMPPA, NAA16, ZNF780B, COX7C, DNAJC16, MYBPC3, TUB, SESTD1, ZKSCAN7, USHBP1, RPS14, ZNF570, VPS25, PKD1, SUMF1, IFI35, SPATA46, KIF3A, GABRG1, CHMP3, RCOR2, ZNF587B, MAN2B1, ECI2, PSMB1, TTC38, ABHD14B, TMED9, ZNF544, NBPF15, CYP2A6, NBDY, REXO1, MPHOSPH10, SIL1, TM9SF2, GBP2, PGK1, RPS9, CFL1, LDHAL6B, MYO9B, UBL5, CHTF18, TMC6, UFC1, DDX17, BCAP31, UTS2, CTSB, DNLZ, VPS28, CTNNBL1, WDR45, TRMT10B, MRAP2, AGO4, PCTP, ZNF334, PTRHD1, ANKRD11, SCCPDH, TFF3, ZNF785, MRGPRE, FBXO17, PPP1R36, EDRF1, CTSS, HLA-A, RPS5, ACKR4, IGF2BP2, ADAM29, HAX1, SPRYD3, NAGLU, PFDN5, ATP6AP1, LRIG2, TCERG1, ATP6V0D1, GALNT10, PSMD7, MB, HINT1, RAB4B, RNF181, SLX4, STYXL1, LAMP2, NDUFS4, RASSF1, SRD5A1, SRRM1, ADGRL1, NMNAT1, GPATCH3, VOPP1, APH1A, NAXE, ADAMTS6, NR2C1, ASCC1, NUDT7, BST1, FAM174B, XRCC5, HSBP1L1, LGALS4, AKR1A1, VSIG10L, NCBP2, HLA-B, FDX1, CAMTA1, COQ5, NAAA, PIGR, SURF4, RNF19B, VPS51, PDZK1IP1, CABP4, NBPF3, TMEM116, ADORA2B, CPE, ESCO1, HPS6, COPE, ATP5MC3, PSIP1, IRAK2, BRK1, PGAM1, SULT1A1, MAF1, N4BP3, CPD, COX4I1, TOPBP1, TMEM176B, STOML1, PLEKHA3, ZNF343, TMC4, TSPOAP1, EXTL2, TMEM134, TMED3, SLC39A5, HMGA2, XRCC3, LMAN2, SLC51B, VSIG2, TADA2A, AP4S1, QPCTL, CAT, SPOP, LGALS9, UBE2G2, PCM1, PRSS8, NDFIP1, TMEM178A, METTL13, SDSL, C4orf33, ANXA11, LNPK, PIGB, UQCRH, PPFIA2, EPHX3, CCDC150, PEX16, FUCA2, MPZL1, EIF3F, RPL30, DNAL4, IL7, CASP8AP2, ZNF277, DGAT1, SMIM17, STOX2, HPCAL1, RASGEF1A, SLC1A5, FAABTP, YTHDC1, HEBP1, FUNDC2, RPL32, APEH, KCNE2, COL27A1, GPN1, PLGRKT, FITM2, UAP1L1, GZMH, MTX3, THEM4, NDUFB7, KDELR1, BCAR3, DYNLRB1, AP2M1, GBA1, LIMD1, ZNF841, DHX34, MDM4, SUN1, TGM4, SUPT20H, MPG, CCNY, MPV17L2, SLC10A7, ZNF263, KIF14, AFAP1L2, INTS4, IFIT1, LYRM2, LY6H, PRKN, KANSL1, TSPAN31, UGT1A3, LUC7L3, PKM, DDOST, PSMC3, PSMB8, SLC5A1, AK2, PKDREJ, BAZ1B, RESF1, ZNF212, ATP6V1B2, CIMIP2A, SLC67A1, KPNA6, WDR88, HDDC3, ARF3, ARHGAP11B, AMPH, B2M, ZDHHC12, MYSM1, DNPEP, GBA3, TMEM38B, CAPNS1, LETM2, HACL2, LARP4B, DERL2, MRPL28, ZNF793, TECR, TMEM258, ADAM11, MAP2K5, ABT1, C6orf120, PLSCR1, HLA-E, SLPI, ANXA4, ATL1, STK16, ARL17A, SOD2, RAD17, CD63, RPL37A, CTSD, CCDC125, MAP2K6, BDP1, DCAF11, DHRS7, SEC13, EEF1A1, ZNF165, SLC25A6, ZNF121, KMT5A, XCL2, TUG1, PSAP, DNAH10, TEX264, FBXO7, CD151, NANS, POFUT1, GRN, CHD7, AQP6, ZNF611, EMC10, GNS, DNAJC28, ESPNL, TMEM254, ARID4B, ERGIC3, RPL7L1, SCAI, OR8D1, THOC2, CRYBB3, KCNQ4, HJURP, SLC9A5, HTR2B, SAMM50, CCDC66, CASP4, AKAP8, FOS, MTFR1, UPF2, RPLP0, ZBTB8A, RBM41, ACVR1, ZNF70, ZC3H7A, ARL1, FOXN4, PTPRN2, ZNF426, CELF1, SETD2, LLGL1, FLNC, CLEC18B, POLE4, SDF4, RUFY2, HDDC2, NBL1, GPT, FRMD1, LDB3, ZNF202, SPATA31G1, LYPLA2, GJB4, ZG16, IFIH1, SNAPC4, PSMB10, RBM5, KMT2E, PEX2, SPR, ALG1, AGAP5, BRICD5, PCDHB14, RSKR, CLDN19, PPA1, RASGEF1B, PROCA1, CTDSP1, PRPF18, VWA5A, ZNF37A, CUEDC2, TMED6, NEMF, ZNF432, DFFA, IFT172, CACFD1, TSPAN1, UBL7, ZNF101, MDH1, CFAP69, DERA, GOLGA6L9, U2SURP, ANO10, RHBDD2, LHPP, ASL, PRP4K, SPCS2, CLBA1, MAPK3, VHL, PI4K2A, SYS1, PSKH1, CCDC142, TMBIM1, PGAP3, EXOSC6, OTUB1, MFSD1, CTSO, NOL9, GPR157, HHAT, HCN2, PMS2, FBP1, PPP2R1A, ZNF629, UBFD1, ZNF605, NRL, CENPE, SHISA5, ZNF750, GSE1, UPF3B, GIPR, LRP10, PRDX2, C19orf84, ALDH9A1, CALM2, AKR1C2, JUNB, C14orf93, NUTM2G, TMEM230, PLLP
Column: mmc1.xlsx-Supplementary_table_5-Unnamed_10

Paper: PMC11002576 (part 1 of 3)
